Paper: PMC10551055
Source: Rummagene, which extracts columns of genes from supplementary tables. Genes are given as human symbols even where the study used another organism, and not in the table's order.

Column: v319.xml-Table_1-Name
Genes (19): ACSL4, AIFM2, BECN1, DHODH, POR, SLC7A11, NCOA4, SLC47A1, NFE2L2, LCN2, GPX4, ZSCAN25, YAP1, GLS2, TP53, SCD, CISD1, SREBF1, TF
